Gene lists read by software from the paper's tables and supplementary files (Rummagene). Names were converted to human gene symbols, whatever the organism studied; row order is not kept.

Genes (7): CD276, CD40, CTLA4, IDO1, TNFRSF9, IL7R, TNFRSF4
Column: JEM_20112275.nxml--Target
Caption: can be inhibited by small molecule drugs, some of which are in clinical trials (**Table 1**)  Antagonist antibodies and drugs for immune inhibitory pathways and agonist antibodies for co-stimulatory receptors in clinical testing for cancerInhibitory pathway antagonistsCTLA-4PD-1/PD-L1B7-H3IDOCo-stimulatory pathway agonistsCD137CD40OX40CD127

Paper: PMC3280881
